Gene lists read by software from the paper's tables and supplementary files (Rummagene). Names were converted to human gene symbols, whatever the organism studied; row order is not kept.

Genes (75): ABCC1, ABCC2, ADCYAP1, ADRA2A, AHR, AKR1B1, ALB, BCL2, BIRC5, CASP1, CASP9, CAT, CCNA2, CCND1, CDK2, CDKN1A, CHRNA7, COL1A1, CRP, CTNNB1, CXCL10, CXCL2, CYP1A1, CYP1B1, EGF, EGFR, ERBB2, ESR1, ESR2, F2, GSK3B, GSR, GSTM1, GSTP1, HMGCR, HMOX1, HRH1, HSPB1, HTR2A, HTR3A, IGFBP3, IKBKB, IL10, IL1A, IL1B, IL4, MAPK1, MAPK10, MAPK8, MET, MMP1, MMP10, MMP2, MMP3, MYC, NFE2L2, NFKBIA, NOS2, NR3C2, ODC1, PGR, PPARD, PRKCB, PTGES, PTGS2, SIRT1, SOD1, SPP1, STAT1, TGFB1, TNF, TP53, UGT1A1, VEGFA, XDH
Column: ECAM2022-4687788.nxml--Symbol
Caption: the key targets were docked by AutoDockVina software. The docking results are shown in **Table 4**  Docking results of target proteins and active compoundsAKT1TP53TNFCASP3PTGS2MAPK8CXCL8MAPK1MYCFOS

Genes (74): ABCG2, ACHE, ADIPOQ, ADRA1B, AKT1, ALOX5, AR, BAX, BCL2L1, CA2, CASP3, CASP8, CAV1, CCL2, CD40LG, CHUK, CLDN4, CTSD, CXCL11, CXCL8, CYP1A2, CYP3A4, DPP4, ERBB3, F3, FASLG, FOS, FOSL2, GJA1, HIF1A, HSP90AA1, HSPA5, ICAM1, IFNG, IGF2, IL2, IL6, IRF1, JUN, KDR, MAPK14, MAPK3, MCL1, MGAM, MMP9, MPO, MTOR, NOS3, NQO1, NR1I2, NR3C1, OPRM1, PARP1, PIK3CG, PLA2G4A, PLAU, PON1, PPARA, PPARG, PRKCA, PTEN, PTGER3, PTGS1, RAF1, RELA, RXRB, SELE, SERPINE1, SLC6A4, SLPI, SOAT1, STAT3, THBD, VCAM1
Column: ECAM2022-4687788.nxml--Symbol_1
Caption: the key targets were docked by AutoDockVina software. The docking results are shown in **Table 4**  Docking results of target proteins and active compoundsAKT1TP53TNFCASP3PTGS2MAPK8CXCL8MAPK1MYCFOS

Genes (10): ALB, EGF, EGFR, IL1B, IL6, JUN, MAPK3, MMP9, STAT3, VEGFA
Column: ECAM2022-4687788.nxml--Target_proteins
Caption: the key targets were docked by AutoDockVina software. The docking results are shown in **Table 4**  Docking results of target proteins and active compoundsAKT1TP53TNFCASP3PTGS2MAPK8CXCL8MAPK1MYCFOS

Genes (10): AKT1, CASP3, CXCL8, FOS, MAPK1, MAPK8, MYC, PTGS2, TNF, TP53
Column: ECAM2022-4687788.nxml--Target_proteins_1
Caption: the key targets were docked by AutoDockVina software. The docking results are shown in **Table 4**  Docking results of target proteins and active compoundsAKT1TP53TNFCASP3PTGS2MAPK8CXCL8MAPK1MYCFOS

Paper: PMC9110165
